Paper: PMC6921203
Source: Rummagene, which extracts columns of genes from supplementary tables. Genes are given as human symbols even where the study used another organism, and not in the table's order.

Column: mmc1.docx-1-Nearest_Gene
Caption: Multimedia component 1
Genes (5): APOE, CRP, GCKR, HNF1A, IL6R
